Source: Rummagene, which extracts columns of genes from supplementary tables. Genes are given as human symbols even where the study used another organism, and not in the table's order.

Genes (1909): CHPT1, PTPN14, KCNH1, KMT2B, RNF150, DLG1, SARDH, RABL6, LRRC61, ZBTB47, RORA, PFKFB4, NR2E3, CPM, MARVELD3, MYO15B, ZMIZ2, FANCD2, STC2, MTHFSD, SQOR, FIZ1, SPPL2B, LETMD1, DNAH1, HPSE, HCN2, DUSP26, ADAM11, NUMA1, NACC2, APOC2, EPS15L1, NEK9, C8orf88, DUSP15, MCF2L, PSKH1, BRMS1L, CENPN, KRTAP5-9, F7, NMNAT3, NEK2, TEX101, SYTL2, TEX9, CYP2C9, NXPE3, HSPB2, LPP, MAPK8, DCTN5, SERPINB9, HRH3, C6orf52, SYCE1L, PON3, FKBP4, COX14, DCN, EPB41L4B, PNCK, POLR2C, COL3A1, DAAM1, RNF187, GCGR, FAM184B, DCAF10, CRYGC, TM4SF20, DDX19A, KAZN, SPATA2, DMWD, KLK4, CFAP68, GABRA2, RLF, RHOF, MMAA, VCAN, OTOGL, SLC25A6, MTMR1, AGO4, AUNIP, TAAR8, SLC35F3, SCNN1B, GRHPR, PRR14L, FAM162A, KIF20B, ATP2B2, CLIC3, KCNC4, EIF4G3, PDS5B, TBX10, AGBL1, SLC16A7, MAN1A2, FAM241B, FGD4, ASIC1, DRC3, ASCL5, PLPP6, LEP, KCNJ10, GNL1, CSNK1G2, PKD1L2, CMIP, SNCAIP, ANAPC11, MAPK14, YTHDC2, DNA2, PEX11A, PLVAP, C1orf53, SLC35A2, GULP1, NLGN4Y, SLC67A1, NTM, IER2, GINS4, ROR2, TMEM65, EID1, PCBP2, FYB2, KRR1, PAX8, RAVER1, RPS2, MTERF4, RNF168, PRDM14, STEAP3, VPS13D, PRF1, PHLPP1, EEF1A1, PSMB8, SHB, NAT16, PLCB1, GCN1, CHDH, NUDT1, AKR7A3, ZDBF2, ZSCAN20, LRCH3, ACAD10, KNDC1, WFS1, FAM78B, KRT78, SH3GL3, HCST, UBA6, NLRP2, LUZP1, PRKD1, ETV6, SCN9A, GATA3, NPC2, RBMS3, BMX, ZXDB, PCSK5, SENP2, AR, OSBPL10, RBM26, EFNA2, CCL5, KLHDC8A, ASB13, MAOB, POC1A, PDP1, PHAF1, NDST1, KLF7, KDM5C, SPNS2, PITPNM3, PDE4A, HNRNPR, DMP1, PDE4D, AGRN, EFCAB6, TECTB, SLC34A1, MAD2L1BP, USP13, NIPAL2, GCSH, DEPP1, SLC27A5, MMGT1, TAMALIN, LZTS3, PTER, HOXA13, SIRT5, CFAP53, C1QC, FAT4, VIPAS39, LIFR, RGS12, TRPV6, BECN1, KRT75, BEST3, RNF181, FNDC4, GGN, PSMC5, CEP170B, RPL23A, SLC31A1, GPX3, ARSA, PRR15L, HAAO, SLC9A7, PLAAT1, COL12A1, M6PR, SNX29, ARL4C, NLRC3, TTC38, CHRNA3, SNRPD3, ZNF335, FGFBP1, LSM12, FRMD8, CC2D2A, SDAD1, CALCRL, PSENEN, PABIR1, SNAPC4, ANGPTL3, MYCN, CEP57L1, PRRG3, POLD3, LACRT, CNR2, RANGRF, APOBEC3C, COCH, C3orf62, ZEB1, FOSL2, PGF, TLE6, ZNF460, DEPTOR, IRAK3, ARMCX1, RIDA, PAGE2B, BCL2L13, NLRC5, ZBTB38, CHRND, CXCR6, PLAAT4, SPDEF, MARCHF9, NDUFS1, IKBIP, EPHB2, PIAS4, TAP1, RBP1, TMSB10, P2RX5, CSNK2A1, HUS1B, FGFR1, DOK2, TEC, SNTB1, IL32, PRDM8, KDM6A, ROCK2, USP34, RHOJ, UBE2J2, IQCN, ZHX3, ATPSCKMT, ADAM15, TPBGL, NOG, GPR173, UEVLD, GDF5, NT5DC4, HDAC10, RAB2B, CCK, CACTIN, FCGR2A, MECP2, CACNG6, SPAG16, PCDH12, ZNF112, MGAT3, PIGC, GOLIM4, INIP, FGF2, TLN2, EXOC3L4, PCDHA9, YWHAZ, HMGB4, TYR, HOPX, ACTC1, EGFR, NODAL, CBS, SERPINB12, DIRAS1, KCNA2, HSF2, NDUFA2, TMLHE, NOL6, CTC1, MAMDC4, ARMC9, ZNF33A, CA14, GALNT16, KLK14, JOSD1, MEAF6, ACTL8, PROC, SPON1, ETS2, ZDHHC1, EFHC1, ING5, PHF12, CIAO2B, STX6, ASPHD1, ABLIM2, CEP89, GET4, CYP2W1, ANKLE1, A2M, CD99, SAR1A, PIK3R2, CTRL, ACSBG1, EIF2AK4, MTMR3, DRD5, LMNA, RAB26, PA2G4, SYCE3, HKDC1, NUDT13, KCNH5, CITED4, NXPE1, MAPK8IP3, HDLBP, NFKBID, ALDOC, DDA1, OR5L2, MED19, CBX4, PARP10, AURKB, MYO1D, FYCO1, GIGYF1, MYEF2, PIGB, IFT38, TNNT3, PRDM1, FOXJ1, INTS15, CSMD2, FCN3, PKNOX1, COXFA4L2, GNA11, DOCK2, GAB3, MKX, SLC4A5, A1CF, GPR12, CX3CR1, CELF3, CCL4, PIGR, DNTT, CPQ, RASSF6, ZNF800, APCS, ZNF678, TRIM14, RUNX3, HIPK2, USP10, CEP104, MAOA, H2AJ, ZNF343, FXYD1, CA12, SCUBE1, ERG, RPL10A, ELAPOR1, MMP16, ZNF547, DTX4, ANKRD28, GRAMD4, TEAD2, TOGARAM2, PYROXD1, ATP8A1, CREB3L3, MRPL36, GAB1, ATP6V0D2, ANKRD11, SUN3, ACAP2, CST2, NLGN2, DDX24, CHST10, PIANP, RAD51B, PGD, BCAS1, RBBP6, LPO, SLC29A2, NXF3, FBXL16, RNF151, WFDC8, HDAC4, CYP4F2, VWA3A, EEPD1, NRIP3, CCDC9B, CD3D, SSPN, RGS9, FCRL5, TNFRSF10D, TAAR5, IFNL2, LYAR, ENTHD1, ABHD11, ESR1, SLC24A4, SLC6A11, C17orf78, TIPRL, ANKRD7, COL5A1, LOC100129098, TRAPPC3L, NR2C2, TSKS, RNF130, LY6G6C, GPAM, FNDC9, FGF14, CDC25A, EIF1, PSMC2, CIBAR1, SLC7A1, HK2, DTD1, HDAC8, GABARAP, BCL11A, CTRB2, SSH2, ZNF333, POLR3H, MPDU1, LRRC4C, TFR2, CD48, DST, TACO1, RAPGEF2, PATL1, EPHA4, CSHL1, ULBP2, ENOPH1, PEX5L, CABP5, MATN2, DTNBP1, EIF3H, GLI1, EFHB, PSMD4, HBEGF, FANCG, PLIN5, SNX20, CCDC144A, NRCAM, PPDPF, PLEKHG4B, H3C7, ZDHHC8, ZNF776, RCN3, TEAD3, EDN3, RPS28, CORT, PDE2A, AGAP2, NAIF1, FAM186B, SIVA1, ADIPOR1, HADHA, POP4, ATP13A4, NFASC, MACROH2A2, PPP1R9A, PSMB9, FRZB, KLHL17, FUOM, MBD6, CHRM1, HDAC9, TXLNB, C4orf33, TMEM121, ZHX2, RTF2, ARHGAP35, CUX2, DNAJC16, PLAAT2, UXT, LARP6, TMEM259, ZNF398, TNRC18, IGDCC3, TRIP11, GAS1, C7, TMEM160, ADAMTS15, SPATA1, NDUFB8, ZNF474, INSYN1, UBE2J1, KCNJ5, SLA2, ALKBH2, ATP1B2, NKG7, TRPM6, NFKBIB, ALDH18A1, ANKRD13B, ZNF608, RSPH1, IL12RB1, BAZ2A, BCAN, TRPM3, MRAP, ATP8A2, SPG11, TRIM36, AOC2, CHMP4C, MAX, LARP1B, STS, SCNN1A, DUSP1, FOXJ3, PYGB, HUWE1, CLDN19, ACTR2, MKI67, LATS2, RNASET2, FXYD3, GPR15LG, AS3MT, CDH8, NDUFB2, ACACB, ABO, EDIL3, FOXQ1, EXOSC10, DBT, AGER, NEXMIF, ABCB6, SLC26A2, SLCO1C1, LCE1B, NMT1, CCNB3, SERPINA1, ESYT2, NR1D2, ARHGAP24, NFATC2IP, PAK3, ADGRG7, THRA, APC2, ASTN2, TRPV5, ADAM20, MMP11, IL33R, TREML4, ARHGAP23, FLCN, DIP2A, NUMBL, UBE2B, DPP7, SLX9, NUDT3, ADO, FSD1, CHRNA10, HAX1, ARHGEF28, TBC1D30, TTLL9, MIDEAS, TSPAN12, TMEM185B, ACAP3, COL1A1, WWOX, PKLR, USP22, GPX2, CAPN5, CACNA1I, ZDHHC2, CLEC11A, TUFT1, ADCK2, STON2, EIF3F, VPS37C, MR1, CHTF8, SART3, DENND1B, VAMP3, CD6, EHD4, UROD, GRAPL, ATP5F1E, UBC, RER1, S100A14, TRAPPC9, WDR87, STAB1, BAD, CD47, ANGPTL1, LRRC27, CUZD1, IL1RAP, SCARB1, HLA-A, MATK, MAPK12, RBFOX1, DHRS12, ZFP42, BACH2, KLK11, CADM4, RBBP8NL, CASP6, WIZ, TPM3, MAP1A, SPOCD1, DYNLT2, DDAH1, IPO11, OTX2, KAT6A, SMU1, PABPC3, MMRN2, SOCS7, ST3GAL3, HTR1B, SPTBN1, MAPK10, SLC25A36, NHSL1, FOXN4, PLK3, PAFAH1B2, AMMECR1L, LRSAM1, CEP162, CPEB3, MRO, ART4, NLGN4X, PPP2R1B, EVI5, ARHGEF16, NKTR, NDUFB7, NLRP8, CPNE4, PDE10A, TNFRSF9, SAE1, HRCT1, TIMM8A, SUPT4H1, TNRC6C, CARD10, TMEM126B, SKI, BNC1, MEGF6, RPGR, PACS2, PI16, SLC38A10, CASTOR1, LARGE1, FFAR4, SREK1, HSPB6, MYOM3, SPMIP9, FAM124A, PGLS, TCAP, CCDC136, GIPR, CPA5, NLRP10, ADAMTS14, CC2D1B, PDE7A, LYPLA2, OBP2A, ENOX2, ANO4, AMELX, TINAGL1, STAT6, MBOAT2, RAB29, WDFY1, TAPBPL, SEZ6L, RIBC2, RRP1B, SERPINB6, LENG9, C15orf61, CFAP69, RBM6, GAK, CCDC198, DSCAM, PTPN4, TMC5, TLCD5, DDC, STK16, MECOM, PWP1, PCDH7, TM7SF3, GRM1, EPHA8, SORL1, NOS1, OOSP2, RAD51AP1, B3GNT4, MAN2C1, NECTIN2, PIEZO2, PTPRG, GAREM2, ADGRL1, ENPP5, PMCH, PHB1, VWA5B2, CKS2, GGT7, CERS6, MUC4, ZC3H13, NR2F2, SNX24, STH, TM6SF2, CCDC120, PPP1R17, RANBP3, NEK6, TAFA2, RASSF4, PCDH1, RPL18, TBX18, AMOT, RAB5A, PGBD4, CACNA1A, AREL1, UNC80, ATN1, CHST5, LRRC1, MTMR7, UBE3A, INPP4B, GJC1, GRM8, MDGA1, NOX1, TMEM86A, KCNMB2, CAVIN1, IL17RA, RHPN1, SHANK2, DCAF5, MDFIC, HSD17B12, TG, DDX59, TMEM59L, ZMAT1, PVALB, F2RL1, TCOF1, RPS6KA6, SERTAD4, PARVA, MSR1, SPRING1, GBP6, PTN, SMG7, EIF4EBP2, STMN2, WDR77, WDFY4, GPR162, GNG4, XKR7, KHK, NBEA, UBE2L3, ZNF93, DCLK1, YIF1B, RASGRP1, DSG3, PLPPR2, DHODH, ARHGAP32, CGGBP1, CHGA, CASZ1, C12orf42, FASN, CLSTN2, ATP5MF, SLC41A2, FCHO2, TKFC, ASF1B, TBC1D20, OR2F1, IBA57, PTCHD1, FEM1B, FZR1, ADGRG1, RHEB, SLC20A1, SHC3, TSHZ1, LENG1, NUCKS1, GLIPR1L1, NKAIN4, HABP2, LRIG2, CRTAP, ASIC4, F2R, STXBP6, CLEC4D, PVRIG, RRBP1, ZNF780B, ADAMTS18, KHSRP, CATSPERE, MIEN1, NUB1, LETM1, FBLIM1, MDM2, H2AC15, RASGRF1, TMEM63C, BTNL8, BLOC1S3, ZNF429, RSKR, LRRC34, CDH26, GINS2, MRM1, PHLDB2, PCSK4, DZIP1, PAPPA, NCOR2, CATSPER3, FAM120AOS, SEZ6L2, TRAK2, FCRL4, FSD1L, SORT1, SALL3, KCNH6, KLF5, FAM110B, POU6F1, PTGES, TIMM10, COL6A1, ZC3H12B, RAD18, APOL4, MRPL20, GHRL, LCN12, CDHR1, PTBP1, TPH1, ARHGAP42, ZNF503, DNPH1, H2BC9, FOXH1, IGSF1, STRN4, TMEM150B, TLCD3B, MPZ, RADIL, CYP2A6, KHDRBS2, ELL, EPB41L1, CDT1, ERICH5, MAP7, TNFAIP1, PQBP1, PSMB3, LRRC38, TFDP3, SLFN12, PDE6G, ELN, SEC14L3, PELO, GSTP1, TFDP1, SLC67A2, GZMH, ABHD17A, UBE2K, MAST4, SERBP1, SMR3A, BRF1, CTNNA1, TM4SF1, FBXO40, TIMP3, PTPN11, HNRNPLL, SZRD1, STAG3, FGD5, BMP4, GJA10, TIMM10B, CD3G, S100A2, ODF4, LIPT1, PSMB1, PLXNA2, ANKRD18B, CEP152, MAP3K13, RAB3GAP2, DUS2, TBX21, NOTCH3, THYN1, TFB1M, BTN3A3, VDR, ULK2, DENND10, ZNF282, CDH19, CCDC150, FLACC1, USP48, PRTG, TCF4, STXBP5L, CRH, USP14, ABCG1, LRRC74A, HOXB6, TMEM108, SFN, PRIMA1, BBS1, SIGLEC8, FGF18, OBSCN, DAOA, SOD1, MRGPRX2, EXOC4, HERC1, NQO2, TRIB1, TRARG1, FOCAD, MICAL3, SLC22A15, SCGN, SERPINA10, ACE, FGFBP2, USP49, ADAMTS19, C1QTNF3, ABTB1, SERP2, CLEC12A, KIT, KMT2A, STAMBP, AHNAK, SNTG1, DNM1, PCSK7, RHBDL2, SELENOW, SEC14L5, POLR2J, MSRA, ERF, MIF, RPL31, PPP1R11, KMT2D, MFNG, KRAS, FOXP2, ARNT2, LCN10, CFAP161, AMELY, CFHR5, CACNA1D, TGFB3, RTL5, KANK3, ARHGAP31, S100A4, ANKRD40CL, ITGA10, DNAJB12, SLC26A7, CBLL2, FAM91A1, NPHS2, AGXT2, ATRAID, ZNF551, KAT2A, DOCK5, POU2F2, TFCP2L1, CDC20B, TASOR2, SHROOM1, SSR3, YBX3, TMEM74, TRIM69, TRIM9, SEC14L2, CDS2, AKT1S1, BCAS4, TCF3, IFITM10, SGPL1, ATP2B1, FGA, SHH, CARD8, MTFR2, HLA-F, TMEM63A, CARHSP1, LIPJ, TMEM138, USF1, NF2, S100G, ERCC6L, SEMA6C, SRP72, PCNX1, ANHX, DCP1B, VDAC1, FLNC, LACTB, NUDT16L1, MRPS23, SP8, TACR1, PKNOX2, YBX2, TPD52, ZNF347, PTGER3, MORC1, LKAAEAR1, FBLN1, BMP1, CDH15, SLC4A9, TGFB1I1, BGN, MICALL2, PIF1, RBM17, COL27A1, ARHGAP19, DPF1, DLX3, FRMD4A, CHD4, POGK, CCDC57, GNG2, SERTAD1, SPTBN4, MYBL2, FAM107A, COL25A1, MTHFR, SMTNL1, WNT9A, RABEP1, COMMD4, NDUFS6, ZNF771, DOCK6, CWF19L1, CYP19A1, CATSPERT, SGCB, UPB1, LAT, SOFU1, OR2B6, RPRD2, MMP14, AOAH, EIF4E, CNGA1, EIF1B, JPH1, GTSE1, PHLDA3, ARHGAP27, LAMA3, QRICH2, UFL1, CARMIL2, RARB, VSX1, GIGYF2, PARD3, GBP2, LHX4, CEP43, ID4, CCSER2, AKAP12, MRPS27, RTP3, RASGRP2, EDN1, LYVE1, TKT, SPN, CA8, H2BC5, SLC9A5, ACTG2, PALM3, ARSF, MSI2, KXD1, RPS3, ENDOV, ZNF236, IL12RB2, CLU, CHCHD5, KYAT1, AOC3, KLF12, KIF21B, LHFPL4, KLK1, ST14, FGL1, CASP1, ZNF646, PHLDB3, FANCB, GZMA, CCNA2, CTU2, TNFRSF11A, SYT12, ABI2, MAZ, ACVR2B, TMEM72, PPP2R3A, CSN2, KCNJ15, TRIM2, SF3B5, GRIK5, SLC26A1, COMMD9, VRK3, CALHM1, AMD1, NDRG3, FOXJ2, AHNAK2, ALKBH1, PACSIN1, CUX1, SLC25A13, FAAH, CFAP74, NECTIN4, POU4F1, CCDC181, CD244, H4C4, ATP5MK, GK, U2AF2, ERBB3, ANKS1B, CCDC88B, HMGA1, INSR, RBM15, KIAA1217, RNF41, PPIA, TTBK1, DCST2, ZNF488, CFB, CASK, FAM53B, TMEM150C, EIF3K, TJP2, CHD7, UCMA, RIOK3, MRPL42, MAP4K4, ZCCHC14, ART5, EPHA1, TOP2A, DNAAF8, KDM4B, TTC9, PTPN21, FPGS, DERL3, CARMIL1, SLC15A1, CNNM2, CD2AP, SNRPF, MRTFB, TRIM63, DUS1L, XBP1, PTPN5, TRIO, LYZL6, TPP1, SAMD13, SCN11A, TLN1, NBN, ICOS, CD247, GLRA3, ZNRF1, POMT1, SLC6A17, FAM199X, ZNF219, GLYAT, KITLG, RAB7B, MAP3K2, DMPK, SERPINA7, TGS1, DDB2, SLC2A9, MYO1G, DNASE1, TMEM201, MPHOSPH8, FABP3, PRELID1, ELOVL5, TICRR, ENHO, SMYD1, TGM2, RGS14, CROT, IFT27, SCN8A, TRIM54, CDKN2B, LSMEM1, KAT6B, HSPA12B, IFT172, TMEM44, MTMR10, KICS2, NOTCH1, PRR35, PCDH9, LMBR1, BSDC1, PAM, NATD1, KCTD4, OGFOD3, SNX25, NENF, CASP10, EDARADD, ANTXR2, KLK3, TBC1D1, APTX, IL23A, COL4A3, MOSMO, KCNMA1, DHCR7, STX3, RPAIN, TOLLIP, ESPNL, CNKSR1, SAMD3, GARIN4, CADM2, UBE2H, POSTN, CYP2C8, TMEM86B, INSM1, SLC25A47, PITPNA, ABCC3, CFAP251, B4GAT1, COL9A2, CLK3, ZNF836, OBSL1, SINHCAF, GFRA3, PTPRS, PLCD3, CHRNB3, C20orf202, UBALD1, SDCCAG8, USH1C, SUGT1, ATRNL1, GXYLT2, GDPD3, DNAAF1, KCNQ3, CHCHD2, TMEM39A, ATM, URB1, ANKRD37, NUDT6, KLRD1, LGALS8, TMT1A, HYKK, RTP1, SPATS2L, PHC2, NBPF20, EIF3M, TUBD1, DTNA, WASHC3, PABIR3, SLC44A4, CABLES1, SLC7A8, TSR1, SDC2, ZNF681, KIAA1958, AMMECR1, GLI2, BARHL1, CD2, SYNPO, NUDCD2, CTLA4, PPFIA3, PHF21B, NOP16, PROCA1, SLC8A3, GREB1, CA3, TNP2, HS3ST5, ADH6, MRPS12, DUSP28, GIT2, RPS16, CDH6, CDH4, MEGF11, SPART, COX5B, CCNI, TLL2, ARHGEF12, LDB3, CD79A, SYDE1, PEAK1, EMILIN3, SUPV3L1, DES, YDJC, PDK1, SACK1A, NFX1, UMODL1, RPLP1, KLHL9, WDR4, DPF3, CDSN, SSU72, ZNF746, SULT1C2, IGSF9B, ARAP3, ITIH4, BCAT1, DLG4, MC5R, MROH1, IFT46, NHLH1, DNAJB13, CREB1, PNOC, RPS19, FAM131A, SEMA4B, NDUFA11, NCR3LG1, CCDC160, CENPA, SAMD14, KLHL6, EHF, MAF, PRB1, CALD1, OSBP2, UVSSA, SCN4A, TMEM40, ALS2CL, CRYBB3, TPPP, CLDN4, BAIAP2L1, ZBTB17, ETV5, MSLN, ANKRD30B, SETMAR, PIH1D1, MINK1, TTLL10, IL18R1, LARP1, ZC3H12C, CLTC, CLEC16A, ZGLP1, PWP2, FCN2, NEK8, NTRK2, TUBA8, RAX, HM13, TMEM67, NFYA, PTPN22, ARFGAP1, CSDE1, RHBDF1, STN1, LYNX1, PPP1R1A, HNF4A, CLDN18, DDX49, SDR39U1, GDA, HHLA1, FANCM, BAZ1B, COPE, PHKA2, CHD5, RHO, PM20D2, NPC1, TYSND1, NFATC3, NT5DC2, TMEM175, TOR1A, CASKIN1, FAF1, HMX1, POU2AF1, HSD17B14, NDRG2, ADCY1, ABCB9, ELOA2, WNK2, CORIN, CCDC15, RBSN, TMEM8B, MID1IP1, ALDH2, VAV2, NKX3-1, RAPGEF1, GLP1R, GPR161, NFATC2, CLDN6, CACNA1C, AMER1, UCHL1, ZNF568, OBP2B, NADK, SCAI, DUSP6, PRLR, RSU1, CSAD, FBXO21, ATP10B, PLG, MAGIX, DPYSL4, ZMIZ1, CYP2E1, TSPAN16, ERCC6L2, PAX1, HDIP1, OTOF, WDR83OS, RPS9, KLHL2, ARHGAP1, SYT11, MYCT1, BID, TFAP4, PATE1, RPL37A, ACHE, NSD3, CASR, HOXD10, SLC22A12, ZSWIM8, ZFP2, GRIN2C, COL16A1, ESR2, BMP6, ZSCAN12, ATP5MC3, LRRN3, ZNF518B, NAXE, LEFTY1, NDOR1, CACNG8, NET1, PCDH17, CLIC5, GPR26, DAND5, KCNH7, ADAM19, ZEB2, WWC1, CFAP70, SLC30A5, CDH22, MATN1, B4GALT1, RSPH6A, PARP6, FOXP4, IDUA, ZBED3, ZNF124, SVEP1, PAK2, ADIPOR2, NPC1L1, B4GALNT4, RIIAD1, FIMP1, FAM185A, UCP3, PUS3, KY, PSMB10, CD300LG, RBPMS, SPAG8, SLC2A5, QTMAN, UBE2D4, DLGAP2, YIPF5, TPCN2, PAQR8, FOXN3, EP300, CXXC5, CARD14, DCLK3, DENND4C, FUS, KLF11, CNGB3, GPATCH4, TSPAN5, IMPG2, SLC24A2, OLAH, GDE1, PTS, ADARB1, STX8, IDH2, PCDH18, CACNA1E, OAZ2, ERC1, ARRB1, MACO1, PSG5, DIAPH3, CDK6, MEGF9, DKK3, ZFP90, BDKRB1, PLEKHA5, CA5B, STMN4, ADCY4, EPHA3, C5orf46, SLC9C2, POLR3A, SCUBE3, PMF1, PALD1, AKAP13, NFIB, SLC5A2, FAM110D, SPTB, ADCYAP1R1, PLEKHA2, ELF3, ZNF844, SLC6A13, CBFA2T2, RARRES1, BUD31, TM4SF5, DNM2, FAM9C, CCDC88C, PAX3, AGK, CDC42BPA, FMO2, SH3TC2, AZGP1, MDK, TMEFF2, CD209, BAHCC1, LIM2, DDN, MFGE8, DXO, KIF1A, GRIN2A, SPARC, HES2, CLDN3, BANK1, TRABD2A, KLC4, CNGA4, HAPLN2, SMIM26, HOXA11, LRTM1, CABP1, GID8, AFG1L, DIP2C, MAPDA, AP4S1, NASP, SCTR, VAMP5, VWC2, NFATC1, KCTD15, CALCOCO2, OR52A1, CIMIP6, SPDYE2, GGT1, ZDHHC21, SNX32, WDR74, SLX4, EIF6, DGKG, MYO5C, TMEM207, SPEF1, LRRTM1, NUP50, TWF1, ANKEF1, ITGB4, MUC1, SPINT1, ZNF174, PSME1, SIGLEC10, CRYZL1, SSR4, ATG7, PHF7, FUCA1, GAST, GPR55, HSPD1, CHST14
Column: 12859_2016_1226_MOESM5_ESM.xlsx-neutrophils-Gene

Genes (409): PRND, TLX3, CASK, ERGIC3, COX14, SYNJ2, FAM120B, NUDT4, HNRNPUL1, AXIN1, SLC47A2, ICE2, SYNCRIP, SLC24A1, ZFHX3, MRPS18C, EXT1, ITPRIPL2, KLHL13, MAPKBP1, STAMBPL1, CDCA3, ERMARD, ANTXR2, DDR2, BOLA2, UTP20, CA6, HERC4, ACTR2, MCL1, EGFR, BLTP3B, SH2B1, ATL1, GATA3, TMEM120B, EBF2, ZNF570, TRIM5, CAPRIN1, PCSK5, TMEM259, CEBPZOS, SYCP2, HDGFL3, ZNF485, HGF, TLL1, GPRIN3, DTX3, RMDN1, IMMP2L, RABEPK, SCYL3, PCDHB8, NUDT10, PGBD4, TNPO1, CYP1B1, SLC39A13, ZNF519, NUB1, SH3BP2, PDLIM5, TAF15, MAGOHB, TEX19, MAP1A, PCIF1, FKBP14, PTGER3, ROR1, SEMA6D, ANKS1A, LRP11, ST7L, AFAP1, HBS1L, ARL6IP4, BBIP1, DST, JAKMIP2, SIN3B, SPRING1, SGSM1, CD40LG, TRIM62, TRA2A, NUCKS1, AGAP1, RBM43, ELAC1, RAB27B, ACP6, SYNM, KCNK2, PLEKHA7, PHF3, NT5DC3, ITGB8, SLCO1B3, DNASE1, SLC16A14, WNT5A, CCDC51, OCM2, DNAJB4, RWDD2B, LMCD1, S100B, SUPT20H, STOML1, ANAPC10, MFAP2, C5orf63, DNAI7, INPP4A, SCRN3, TMEM161B, NSUN4, ENOSF1, ITCH, MAPK4, VXN, SCARB1, MACROH2A1, MYB, AGBL3, CSTF2, NTPCR, RHEB, AKAP12, ASB2, SLC2A9, ZNF576, NAP1L2, CD163, HP1BP3, LTBR, ANK2, TOGARAM2, COL4A4, SDF2, ICA1L, RAD50, TSLIG3C, TRAPPC13, CSPP1, PCCB, NKG7, PROSER3, SLC36A4, BMPR1A, KY, PPP2R2A, PDE6B, COQ6, SEC24D, RBM24, OPA1, UBE2I, ZNF770, PRDM6, GDPD1, RPP30, C1QTNF6, DDHD1, CEP78, ANKRD36, PLA2G6, DDX31, TARBP2, SHOC1, ATP11A, C9, NAP1L3, FKRP, TOLLIP, NUP210, ATXN7L3B, OTUD7B, ACVR1B, CSRNP3, KLHDC10, CNN3, METAP1D, FASLG, CRB2, NME3, FGFR1, GNL3, IDUA, MAT2B, AKT2, TXN, TLNRD1, RUSF1, ERCC6L2, RANBP10, HS3ST3B1, CACNG6, WDR20, MCAT, C6orf118, EIF5A2, ARMCX4, SLC27A2, ROBO2, RNF175, SUPT3H, SPIRE2, GPR82, KIF5B, CFAP95, RMND1, PPP5C, DNAJC2, ZNF805, PRICKLE2, TMEM41A, CCNI, ZNF79, FAM229A, LETM1, RP9, DDX6, ASNS, SNX14, ACBD6, PALS1, COQ7, CACNB2, RAB2A, MTHFD2L, MAP2K6, ERBB2, MAF, ECEL1, WIZ, PATJ, CLC, IWS1, HNRNPU, FRMD4A, SHISA2, ZNF550, NHS, ERI2, GAB3, RDH13, ARID1B, MORN3, CUZD1, TAS2R14, MYO3B, MTFP1, ZNF226, FAM229B, C5orf24, KCTD10, ZNF333, CDK6, C18orf54, XAB2, SLC25A17, WBP4, GZMH, GCSAML, TAS2R8, MS4A2, USP47, PLCL2, SYMPK, NEK3, CENPE, FAM149B1, COX10, POFUT2, CDS2, DYNC2I1, BCAR1, LARS2, ATXN7, ZNF560, CIAO1, MATK, BNIP1, ZC3H3, FYRD1, TM2D1, FBXL6, PDE4D, CFAP68, MTCP1, SLC25A29, EIF4B, BIVM, C1orf21, ATP6V1G1, SH3PXD2A, TDRD3, ASB7, CHEK1, MYLK3, NSD3, GTF3C4, ZKSCAN3, RPL36, CROT, RHOT2, KRT72, ZNF709, HELZ, PAQR5, PMP22, TWF1, ZNF92, SPICE1, FLRT3, FAM171B, RWDD2A, RNF130, ZNF626, POGLUT3, ACTR8, PGM3, CREBZF, SEMA6B, PABPC1L, PNMA3, CDYL, FZD3, B3GALNT1, KALRN, STAU2, SCAMP4, MCRIP2, ME3, SMAD2, DLGAP2, FXR1, FGFBP2, ZNF354B, GLS2, LRRC1, CHST5, LSM4, RAB23, FEM1A, INSYN1, ZNF513, CPA3, IRAG2, DEFB127, CDC37L1, BTN2A1, MTMR9, BOLA1, CXADR, SOS1, ZNF638, RASAL2, NAA16, WBP11, CCDC7, RSRC1, ACVR1C, NLRP3, RLF, TTC39C, NPC1, MTHFSD, ANKIB1, PKIB, ERCC8, SLC16A7, PITPNM2, PMAIP1, STX17, KLRB1, PACSIN1, PLEKHF1, VPS37A, KLHDC7A, ZNF555, ZDHHC14, DCTN5, GK5, GPR22, ATP8B1, RELL2, IFFO1, RAB11FIP4, MAP2K5, UBE2J1, TMEM117, NEK1, SDR42E1, SDAD1, LIN9, CATSPERT, LRRC17, CCL4, ATG7, SYNE1, SNU13, SLC13A1, PROCR
Column: 12859_2016_1226_MOESM5_ESM.xlsx-basophils-Gene

Genes (853): SYT16, EPHX2, GALNT10, WDR6, ADGRG6, N4BP2L1, ZBTB17, AGFG2, VPS9D1, RBM6, B3GNT2, PRND, NR4A3, PPHLN1, MILR1, HRH3, RHEB, KCNC3, VXN, ZCCHC10, RP9, MCM2, KRT222, DPY19L4, TMEM74, HEMK1, SERPINB6, AMER2, TMEM182, COL4A6, C15orf40, DOK2, COX14, OPRPN, DTNBP1, EXD2, SLC7A1, MSR1, ALDOC, NEGR1, DSCAM, CCSER2, HSF2, ATP2B4, KCNE2, OPA3, EDRF1, HAPLN3, ADAM20, ECT2, TMEM178A, NUP210, GPSM2, ASIP, ZNF75A, NEXN, TLX3, GLRA3, CLEC4M, APOC1, PCDH15, SLC30A4, NDUFB4, HTR7, SCN3A, TWF1, RIMS2, PLEKHA8, STX6, CMKLR1, TMED5, TIMM50, MTUS1, RGS1, PTPRE, APOBEC3C, CFAP61, NSUN4, SERPINB5, RGS5, CDC20, CALCOCO2, XPR1, PLCD3, SMARCA1, AK5, PLEKHB2, DVL2, FGFBP2, TAFA4, RRAS, CXXC5, UNC93A, NHLRC2, LRRC4C, TCIM, PLS3, ZNF234, KCNA6, MRAP, C1orf162, GPNMB, ZNF112, PDP1, SDF2, KPLCE, NOL4L, ALDH7A1, MBD3L1, YY1AP1, SERAC1, ABRA, KCTD10, FBXO5, UBC, MCHR1, ZNF233, RAPGEF2, ZNF135, CHST3, OR5P3, FBXO32, PDXDC1, SEC62, TMPRSS11D, OR2B6, EXOSC2, TASOR2, TGM4, SRRM4, LGALS8, ICE2, ZNF343, STRN, COTL1, GORASP1, NLGN2, AFG2A, GPRC5A, CHD6, FAM13A, RBM23, CDCA8, NTRK2, MRPL57, SERINC5, KATNIP, GPAT4, MPHOSPH9, RAD23B, CLDN18, AKAP12, MRPL36, ABCB5, ATP11A, SMIM8, UBTF, LDHD, FHL1, PABIR1, POMT1, POU4F1, SULF1, SIGLEC10, EHD4, BTNL8, CD4, CLEC11A, BCL2L13, ESPL1, RAC1, IKBKB, KIF21B, ANGPTL2, MKX, SPIN3, CLIC3, ZNF764, ISOC2, ZNF668, RFT1, PIP5K1B, CXCL2, GNB5, RNASE2, LTA, POFUT3, NADSYN1, ST7L, CDH8, CASP10, KNL1, CCL5, SLF2, KLHL23, KIF14, ICA1L, CCDC42, IQSEC2, CDS1, ZNF17, SPHKAP, ZKSCAN8, MED16, CACTIN, PHF21B, MRPL35, PAK3, CD5, SERTAD1, PMS1, NCR2, C4orf36, EDEM1, CREB3L3, DDX28, UBAC1, ATXN7L1, MEI1, SUSD3, AFG1L, UROS, SLC60A2, LAT, MYLK3, CSNK1G2, SMC1A, RAB38, ACSS3, ZC2HC1B, PTPRJ, CSMD2, GABARAP, LARP4, TMLHE, UBE3C, USP2, TLE1, HES6, TCTN2, WT1, POGK, SP100, MAPK8IP2, PRDM16, SAR1A, MCCC2, MED19, TNRC18, ZNF34, POLR3B, LDAF1, IWS1, RNF5, CDS2, CADM1, MKRN2, CDH26, ADAM7, PANK2, MRPL22, KRT38, FHOD1, GFPT2, FOXR2, ECEL1, GRIN2B, HDAC4, HEMK2, ZSCAN20, SLC66A1, FRS2, TIMELESS, PLA1A, CLCN5, GPR55, ZNF777, MADD, MIER3, SPTY2D1, CMC1, ARHGEF12, TTL, KIR2DL3, RAPGEF1, TSHB, TMEM8B, ANKRD31, ASPM, CNST, SLC9C2, AZGP1, ZNF644, CEP152, TBC1D2B, CNTF, SOCS4, BUB1, FUOM, CEP70, HDGFL3, SKP2, DICER1, APTX, ELP6, DNAJB6, ERBB3, ADGRD1, SEC11C, PLCE1, XAB2, SETMAR, PRLR, DHODH, JMJD1C, ENO3, CLU, DACT1, MBD1, BAIAP2, ATP5F1D, GMDS, GPRIN3, JHY, ACAA1, MKI67, KCNK5, CBX2, CENPO, ATAD3B, TSPAN8, TAL2, CCDC7, GTSE1, PIM2, TRAK2, MOB3C, DHX36, OTOR, SENP8, ST8SIA1, GUCA1C, BSND, PRF1, FAR2, LRRC58, TPGS1, ST18, PPP1R35, SKIDA1, EFCAB6, ANKRD16, RFC5, NFS1, PRKCE, GPD1, MREG, PTPN1, CRYBA2, BPIFC, GEMIN8, DIRAS3, GIT2, FCGR2A, IMMP2L, NKG7, H2AC15, PCYT1B, PEX5L, NAA38, YPEL2, PSMA7, PPM1K, MST1R, OTUD4, TEFM, GALNT11, CXCL9, SMU1, L1TD1, KCNJ2, UBASH3B, KLHL22, CAMKMT, MTERF4, MTDH, DGKQ, PPM1L, VPS13A, SAMD10, ZNF257, CEP41, MS4A6E, SDF2L1, TAB1, BAMBI, TRAP1, UBE2D4, JTB, KCTD12, GGCX, ERLN, FAT4, KCNMA1, LTO1, ZNF341, MIS18A, ZNF496, CHMP4C, CHRM3, DOCK1, SH3PXD2A, ST3GAL3, ASPH, TNIP1, UBE2J2, SLC5A10, ZDHHC21, ZNF132, AP1S3, SEC14L3, NOVA1, KLRD1, ZNF143, CHRNA3, EPHA4, FSD1L, ANKRD9, CD300A, EXOC6, REL, TERF1, SHISA2, GAMT, RAB3C, NIPSNAP1, CAPSL, PAPPA, SDC4, AMBRA1, ADAP1, C3AR1, PELO, RRP7A, SNTB1, MANEA, SFXN3, ESCO2, EFR3B, SAXO6, AK2, HECW2, KLF9, EXOC5, COQ7, SETD2, SPOCK2, PPP2R2A, DIP2A, SMAD1, SSTR3, HEXA, ABHD17A, ZBTB7B, ZBTB38, WWC1, TRMT5, PINLYP, KANSL3, ZNF311, DDX10, CPT1A, UBE2J1, LRRIQ3, SFPQ, OTX2, DLGAP1, DUSP16, WAPL, ALDH3A2, DNAH1, SMAD2, HUWE1, IFT38, HBEGF, LRRN3, CIMIP4, CNTLN, TDRP, SPN, SPATA6, MBTPS2, SLC25A23, ERBB4, STYXL1, S100A4, AHI1, ATPSCKMT, OTOF, KCNJ5, KRT3, SLC26A7, GRK2, NSD1, NADK2, CNTNAP4, SEZ6L2, TNFAIP1, PPARD, TOX3, STRBP, FAM168B, SSU72, TPM3, MARCHF1, PPFIBP1, SLC22A3, B3GNT5, SLCO5A1, ADPRS, GRHL2, AKAP8L, POLR2L, ABHD1, TIMP3, CHL1, PDE1A, IL16, PGBD4, HIC1, TUT4, GDPD1, SLC30A5, AXIN2, RCL1, PIK3R3, CCK, TPM1, G6PC2, ZEB2, FAM229B, KLHL18, ERCC6, BLZF1, SLC20A1, RND3, STS, CDKAL1, SLFN12, MAD2L1BP, CNNM2, FGF12, RIPOR1, CTPS1, GATA3, MPHOSPH8, SPTBN1, NFYB, NUMA1, SUPV3L1, ACSM5, SLC12A7, SORT1, AP3M2, EMSY, GID8, LHX8, TSPAN32, SMUG1, RNPS1, ANKS3, EARS2, UHMK1, ANKRD30BL, BEND5, MYEF2, GRK4, SPIRE2, ZNF691, SESTD1, TNFAIP3, EPAS1, BUB1B, YIPF1, TMEM160, SMYD5, VPS18, PLEKHH2, FNDC3B, IL24, EVI5L, ACTC1, MYOZ3, ASB6, UQCC3, RPS8, TRIP10, OBSL1, WASHC3, ALDOB, SCRN3, ZNF41, USP49, PSMB3, TMEM11, MATK, ASL, B4GALNT1, FABP1, KIF2C, MYO1G, PDLIM5, PAOX, TMEM87B, DDAH1, FICD, MKNK1, MRTO4, FGD2, SLC46A1, ZNRF1, S100A13, VPS4A, FARP2, MPZL2, LIN28A, IRGQ, CCL4, MTA3, LAMB4, IGFBP7, XCL1, BLTP3A, SIM1, ALDH18A1, FBXO41, SLC16A10, ARRB1, NKPD1, LCE1E, LAGE3, GNA11, CASTOR1, DDX59, MAP7D3, PALB2, PRDM11, MAX, SERP1, ESRP1, CBLL2, SLC6A15, GP2, RPL36, FAM204A, HAPLN1, ADGRA2, YWHAZ, ARMC8, DMAC2, PXDNL, ZSCAN23, FAM120B, EID1, ZNF677, SERGEF, STX16, FGFR1, MR1, SYNE1, ROBO2, CELSR2, GABRQ, TAF6L, HERPUD2, PPP6C, NDUFA10, AZI2, SRGAP1, ZNF785, PIK3R1, DPP7, NFKBIA, INIP, NFATC4, CCDC198, ITPKA, CEP85, RAB6A, C21orf58, ARL10, CAMK4, PAX3, KCNH7, MCAT, ATG13, SCD5, P2RX6, PDPK1, ST3GAL4, ESR1, TROAP, RORC, CX3CR1, SNAPC2, MAPK10, SLC38A10, APLP1, CELF4, ATP2B1, CERS6, KCNN4, BAZ2A, DDX52, TMEM35A, HDAC8, NUDT16, SAMD4A, ZNF160, DNAJC17, TMEM127, FAF2, SLC16A7, RETREG2, CDK6, C2, SLC7A10, TCF4, CHPT1, STKLD1, MAP1LC3C, PSEN1, PIK3R4, PDS5B, SLC7A13, SIRT5, WNT2B, CCNY, ZNF317, RUFY1, RELL2, EPB41L4B, TMEM225, HOXB6, IFT57, CD44, PYROXD1, SSBP1, PRKD3, CEP85L, CDC20B, RERGL, METTL6, CRLS1, TNFSF11, ZNF169, CEP89, CC2D2A, ZNF502, HYCC1, NPAS2, ARHGEF5, TACR1, KY, SPRED1, APAF1, TAF4B, LACTB, LRRTM1, UBN2, RBM8A, SLC29A1, LSM11, EFNA5, LMNB2, IL22RA2, PCSK5, KIF18A, BCO2, PRSS2, HS6ST1, RBM22, WRAP53, CYTH4, C10orf62, TTC38, PLEKHG2, FAM234A, CASR, WFDC10B, LRP8, NPC2, LRP12, PROSER2, SEC16B, ADO, TNS3, DPH6, OGT, CASP2, CD244, PREPL, ARPC1B, TTC23, HFE, ZNF226, CBX4, STON2, POLR3H, TPX2, GALNT18, DLX1, FRMPD3, ATG10, LRRC20, FERMT2, GBA2, NT5DC1, TMEM223, TMEM70, ADD2, CD84, REV1, ZBED5, CRTC1, MRTFA, SLC25A36, MAP3K13, SKI, PRRT3, TPD52, ADAM23, BARD1, SNX21, CASP5, PHLDB2, ZNF81, UBOX5, RCC1L, CTDSP2, TNPO1, RNF144B, STMN4, ATXN7, CNGB1, BMPR1A, MTLN, IL6ST, ECE2, FLCN, NPRL3, UBE3A, KLHL10
Column: 12859_2016_1226_MOESM5_ESM.xlsx-eosinophils-Gene

Paper: PMC5073979
